Paper: PMC9981766
Source: Rummagene, which extracts columns of genes from supplementary tables. Genes are given as human symbols even where the study used another organism, and not in the table's order.

Column: 41419_2023_5622_MOESM2_ESM.docx-1-Gene
Caption: Nacalai Tesque (Kyoto, Japan). Primary and fluorescein-conjugated secondary antibodies were listed in Suppl. Table S**1**  Supplementary Tables
Genes (9): CXCL10 CCL2 CD36 CD209 CCL22 TBP MRC1 ALOX15 TFRC
